Paper: PMC9697759
Gene lists read by software from the paper's tables and supplementary files (Rummagene). Names were converted to human gene symbols, whatever the organism studied; row order is not kept.

Column: jcdd-09-00367.nxml--m
Caption: plays an important role in the injury and repair of CHD and IS. In **Table 1**  m6A methylation regulator-guided epigenetic modification in AS and ADMETTL3METTL14FTOALKBH5WTAPYTHDC1
Genes (6): YTHDC1, FTO, METTL3, METTL14, ALKBH5, WTAP
